Source: Rummagene, which extracts columns of genes from supplementary tables. Genes are given as human symbols even where the study used another organism, and not in the table's order.

Genes (1081): PLEKHA1, PIGB, TSPYL2, PLEKHB2, PEAK1, PXMP4, NLRX1, KCNIP1, JPH1, PCDHA6, OMG, PPP6R3, MBTPS2, ELL2, ZBTB34, RNF41, GABPA, FHIP2A, CHPT1, ASH1L, MIGA1, LUZP1, ADAMTS3, RASEF, DLL1, RNMT, SH2D2A, GATAD2A, GALNT1, PELI2, KPNA1, ARHGEF12, MAP3K9, STK38, HOXA3, ZMYM2, SLC9A8, POLR3F, FRYL, SAMD10, SIRT4, TAB3, YTHDC1, DYNLT3, RFK, MXD3, SMAD3, PRICKLE2, PDCD6IP, SREK1, CRKL, CENPN, PDK4, CHIC1, SPTLC1, ZDHHC15, ARHGAP20, CASZ1, CPEB3, ZBTB46, USP12, MBNL2, PSKH1, P3H2, ZNF275, PHF20, MINDY2, RASSF2, GNA12, OGT, CD40, PNPLA6, FAT3, TUBA4A, PYM1, HIRA, ATG14, PIP4P2, SWAP70, COMT, MAP2K3, ARHGAP19, TACC1, SPSB4, CEP20, ABCB5, TRAK1, SSTR3, PCLO, FZD4, ERCC6, HSPA1B, SEC61A1, FAT4, BMX, TAOK1, ISLR, VPS33B, GHR, EYA4, PAX7, C11orf68, LRP2, ISOC1, ARIH1, TMEM178B, FGF7, ZKSCAN1, PTPRR, PARVA, SCN2A, SIAH1, PITPNM3, TK2, CAAP1, EIF2B2, NCS1, KCNG4, USP31, FLCN, USP14, MAN2A2, INPP5J, PPP6C, UBL3, DIRAS2, C1QL3, LCOR, APLN, RICTOR, RBPJ, PEX13, PEX5, ZNF609, TBPL1, DRD5, PID1, CD274, ARK2C, SYS1, ARMCX2, EIF4B, SUMO3, ITPRID2, MYB, PCDHA1, CCN4, PCMT1, TMEM161B, SCN3A, PIAS2, SELENOI, SLC35G1, PRR13, RNF217, HSPA4L, PGCKA1, SOCS6, ZNRF3, SMURF1, ATXN2, RAB9B, TRAF6, MRAS, SGCA, WNT7A, FNDC3B, STK32A, MAP3K4, MAP3K20, HSPG2, NUAK1, CEP55, ATF6, PRKAR2A, CD3E, TMEM268, CHUK, RGMA, FAM120C, PLA2G15, LARGE2, ODF2, ENAH, MYO5B, TRIM66, TMCC1, FBXL20, HAS2, TMEM121B, MDN1, TSC1, SLC20A2, DYRK1B, NOL4L, UBXN10, SEMA6D, CDC37L1, SPRYD3, GORASP1, GPAT4, NSMF, SNX18, ZBTB9, HAPSTR1, MIPOL1, G6PD, SCN8A, STRADB, KCNC2, SETD3, LRRC7, BCAP29, TBP, TMEM198, OSBPL3, ALDH1A3, DOLPP1, PRRC2C, SLIT2, SBNO1, ELMO2, WIPI2, IRAK2, MMD, TNRC6B, SEMA3A, OTUD6A, SEC24A, PPFIA2, AREL1, NOB1, PGM1, SLC4A8, TMEM41A, GALNT7, HARS2, CCDC179, EDA, GABARAPL1, B3GNT2, KIF5A, SUPT7L, NCBP3, RNF24, SYNDIG1, SIDT2, LRP1B, ZBTB39, LHFPL5, MYT1L, MTHFR, POPDC1, KCTD8, NEURL1B, BTLA, CDHR1, ARMC8, PPIL1, DESI1, SUZ12, PIK3C2B, MTMR3, AMER1, CDK17, PISD, FGF9, MGAT4A, KY, LAMP2, CNOT6L, PTPN14, SLC6A4, PCDHA13, BCL2L2, SIDT1, NAPEPLD, THRB, MAP3K3, KCNA6, ZCCHC2, UBE2J1, GRM7, NIN, ESPN, GPBP1, PLAG1, PWWP2B, PHF19, FERMT2, ZNF449, CCDC32, ARL2, RTL3, FZD10, AEBP2, DPH3, ST7L, RELN, ELK4, C3orf70, SLC4A4, DNAJB4, SEL1L3, GPR63, PCDHA3, CSDE1, ILDR2, DSEL, SYPL1, PRR15L, PCSK5, PAFAH1B2, PFKFB4, ADAMTSL1, ZC3H12C, IKBKB, CAPN6, TRABD2B, ETNK1, CLDN2, COPS2, ACSL4, FAM234A, ALX4, EIF2B5, RFX3, TGIF2, UTP25, ARHGAP12, HERC6, G0S2, ATP8A1, TM9SF2, RPH3AL, CD164, FBXW7, BTG2, USP25, KMT2A, BFAR, ZCCHC3, IGSF23, PTHLH, VAT1, CPSF6, LDLRAD2, OTUB2, CALU, CASK, C1orf21, DOCK4, EIF5A2, LCP1, RHPN2, GPATCH8, PAPPA, SLC25A30, GOLGA4, DCAF8, MYO5A, SYT4, LAMTOR3, LATS1, TRAM1, ENTREP2, CPEB2, CRIM1, SEC14L4, CACNA1E, LURAP1L, FLT3, ANKS1A, CHD2, NSG1, CCDC18, NUFIP2, C2orf42, ZNF691, CCND1, SALL4, NR2C2, SFT2D3, PIKFYVE, PCDH9, PCDHA12, RSPO3, SLC36A1, RAB9A, MAPK1IP1L, ZNRF2, BCL2L13, SEL1L, ACOX1, PTPN4, KMT2D, IRF4, ABHD2, NXPH1, SESN1, SOS2, BRWD3, MASP1, RET, STXBP3, EPB41L5, PDXK, RASGEF1B, ARHGAP5, GLRX, FAM110C, A4GNT, RIMKLB, DEPDC5, STK33, CHD6, SNRNP48, RBBP6, PABIR2, UNC13A, RAF1, PSAT1, MED13, ABHD13, YAP1, COP1, GCC2, CMKLR1, RPRD1B, PCDHA2, OTUD5, GTF3C5, COPS7B, MICAL2, SLC30A8, DDX3X, UNC119B, RAD23B, PLEKHM3, MAP4, DRD1, DMTF1, SYNRG, NECTIN1, TPD52L3, PLPP1, FGFR1, LRP6, ATP6V1B2, ZNF662, HMBOX1, SMIM13, MFN2, DENND4A, CARD10, PPM1A, BSDC1, MEOX2, ZBTB33, ZSCAN31, SUPT16H, DZIP1, SMYD4, PPP1R11, ZFHX4, LRIG1, CCDC28A, BCL11B, RPS6KB1, VTI1B, LRIG2, LRRFIP2, AGO4, KIF23, RAB23, YWHAH, UBN1, SMARCD2, GORASP2, TMEM43, PSME3, CD47, RNF138, CERT1, RIPOR3, KCNU1, SSR1, DCUN1D4, LMAN2L, CLCN5, AKAP11, SNRK, CLOCK, BTAF1, COBLL1, ASB1, DLL4, PPP1R2, NUP210, NF1, PCBP4, TENM2, CPNE1, ZNF704, LRRTM2, NTRK2, WWC1, CCNT2, ARFGAP2, AK4, HTT, MLLT6, KLC4, ARHGAP32, WNT3A, SLC11A2, ABCG4, IRF1, TLE4, LYZL4, ADRB2, SLC4A7, VEGFA, CHEK1, KLHDC8B, RPS6KA6, LRATD2, MAPK8, TLCD2, ZDHHC21, PLEKHH1, ATG9A, CAMSAP1, ANKRD13D, ATXN7L3, TXNRD2, DCP1A, SPRED1, REEP1, SALL1, SEH1L, PCDHA4, XPO7, RTF1, FAM89A, CCNT1, AHCYL2, IL7R, IST1, LYPD5, TCAIM, SMAP1, ZNF346, CLCN4, FCHSD1, ACVR2A, RNF144B, FSD1, VAPB, RBM6, ATP7A, WIF1, BDNF, SOX6, LRRK1, AFAP1, NFAT5, SIM2, MOB3B, PIK3R1, ZNF267, SIX4, SNRPB2, BAG5, CUL2, CACNB4, SLC15A4, ARL3, SLC25A43, RNF10, SLC12A1, KBTBD2, ANKRD34C, CACNA2D4, SLC35F5, CAPZA2, SLC2A13, IL10RA, TBC1D13, PCDHA11, KRTAP11-1, UBR3, BACH2, PBX3, ZNF518B, BCL7A, SON, LMTK1, NRBP1, AGK, UBE4A, CDK5R1, ZSWIM3, SH3GL2, MBNL3, POLD3, PLPP3, SOWAHC, GTPBP1, CC2D1B, SRPRA, ANO3, CPD, CNTNAP1, CYP26B1, CHORDC1, FOXK1, UBE4B, PLXNA2, PI4K2A, IRF2BPL, GALC, BAG4, EPHA1, UNC80, KIAA0930, LCORL, CBX4, GSKIP, CLSPN, LATS2, RYBP, SAMD4A, MYRIP, SRPRB, ATG13, NEDD9, PCDH17, IHH, TMEM100, TNFSF13B, PDLIM5, MFAP5, ALOX12, RPS6KA3, AMOTL1, USP3, PDIK1L, DUSP3, SERBP1, LRRN3, TMC7, NAV1, TFDP2, TTC14, CDC27, EYA1, VPS4A, MLYCD, SSRP1, RBM12, ADGRD1, MAP2K1, GAREM1, E2F7, DIAPH1, KIF1B, SMIM12, CLDN12, LITAF, PARP14, PRR5L, ZBTB5, MAP7, AK9, MMS19, DYNC1LI2, COX15, PLSCR4, KATNAL1, LYPLAL1, EPB41L4B, BORCS6, RAB10, PLRG1, ANKRD46, DYNC1I1, AFF4, RETREG2, NFATC3, TBC1D20, SF3A3, SIK1, DENND1B, ARPP21, TMEM74B, TPM2, CFAP45, OOEP, HIF1AN, SLC36A2, ANKIB1, USP9X, CSRNP1, CLUH, ATXN7L3B, CARM1, PRKAB2, PRTG, COL24A1, ZFHX3, ELL, NEXMIF, PLXNC1, TMEM41B, UBN2, VCL, SGPL1, C11orf24, SMIM21, MIDEAS, AKT3, AGO1, CDIN1, IPO7, SLC12A2, ACSS2, DCAF5, ADCY5, AQP11, PAFAH1B1, TATDN3, PCDHA5, ITGA10, NIM1K, LSM11, STON1, KIF5C, SLC25A12, CPSF7, TARBP2, RNF43, ITGBL1, DDX3Y, BPIFA1, SLC13A3, TSEN2, FBXO21, PTPN3, WAPL, PHKA1, PHLPP2, EGLN1, RTN3, PRKG1, FAM161A, N4BP1, KCTD1, C5orf63, SNCG, CDC14B, PTH, IARS1, BZW1, ZBTB44, GPR137, PNMA8B, ARL8B, TLK1, KLHL18, WEE1, UNC5D, ZNF326, ASTN1, INSR, LAMP3, EPB41L1, TTPAL, IVNS1ABP, TGFBR3, MKNK1, DENND2C, MTCL3, ENTPD7, GOLT1B, MAMSTR, ARMH4, GPN1, RORA, STX17, NUCKS1, CYB561A3, MYLK, RAPH1, ZC3H13, FDFT1, B4GALT1, IPPK, ABCC5, PCDHA7, SCAF11, TIMM22, ACTR2, TAF5, PDP1, ELMOD1, STEAP3, MKX, PAQR3, SLC25A15, CCDC85C, DENND6A, ATP5MC3, PCDHA9, KCNAB1, ANK2, UBFD1, USP42, ZNHIT6, RABL3, FCRL2, ITPR1, ARHGEF9, KDSR, FASN, APLNR, ADGRL2, PNISR, SEMA3D, NPC2, CCDC88C, NELFA, DIXDC1, CACNB1, NAPG, ZBTB10, TRANK1, GLUD1, GRAMD2B, RIC1, FAM91A1, RBSN, PPM1E, CACUL1, YWHAQ, ZNF654, RREB1, FBXO22, USP15, HECTD4, RUNX1T1, ABL2, SLC7A2, CCNE1, MAN2A1, KL, KCNN4, CCNY, SNX16, PHC3, GOLGA1, RECK, RUNDC3B, CCDC6, PPM1L, RASSF8, AXIN2, YIPF6, UHMK1, SLC16A6, CAPRIN1, ANXA11, LY9, TRIM59, ADGRA2, ST8SIA3, UBE2Q1, LRRC27, CDCA4, UBE2V1, NFRKB, WDTC1, VAMP1, GNAI3, HPSE2, TRIM35, LRRC8C, SMAD5, RABGAP1, TTC39B, MTMR11, MYLK4, FGF2, ATP13A3, EZH1, TRPC1, NEUROG3, OSCAR, ZNF362, GSTCD, IP6K1, DMTN, GALNT13, KCNJ2, ARHGDIA, PDCD11, SLC41A2, SLC13A1, PPM1K, MAPK9, TIPE3, RDH13, EPC1, TSPAN5, JARID2, SGK1, HTR2A, ZMAT3, SCN1A, THSD4, HPCAL4, DNAJC25, NOTCH2, USP44, DCUN1D1, MOB4, CREBRF, ATP1B4, DPY19L4, IGF2R, EOLA2, SUCO, DEPTOR, HOXA10, CCDC149, LAMC1, AVL9, FRMPD1, RS1, WDR47, ENTPD1, FKBP1A, C8orf58, TUBA1A, NUP50, EIF3A, MED26, CDC42SE2, SMPD1, PPM1D, CD80, CLCN3, MICAL3, FAM133B, RAB3GAP1, SKI, SSBP2, NISCH, RCOR3, SCOC, PTPRJ, STX1A, ANKRD29, ADGRL1, ETFRF1, PPP2R1B, VPS26C, RAB11FIP2, PLPBP, NFASC, ABTB2, SVEP1, NBR1, CDC25A, HMGA2, PTPRD, PIM1, SH3BP2, PDE3B, WNT8A, COL12A1, BTRC, CXCR5, SHOC2, SYDE2, AMMECR1, NF2, TMEM33, CABLES2, SPEN, MAPRE1, USP49, MTMR4, PLPP6, PLEKHA5, STXBP1, STOX2, KIF3B, ELAC1, ZC2HC1A, PTPRO, ACSBG1, PRKAA1, SLC39A9, SRSF11, PLD1, PCDHAC2, PURA, KATNB1, PEX12, TCIM, UBE2K, ZNF622, LHX3, RSBN1, PCDHAC1, STXBP5, SLC39A10, MTFR1L, HSPE1-MOB4, ZHX1, SEMA5B, SMAD7, MAFK, CD2AP, SIPA1L2, MMAB, BACE1, DEDD, CHMP1A, RAD50, SYNE1, TMEM135, PCNX1, PSMA5, ALDH6A1, WBP11, KRTAP4-6, PHIP, ZDHHC23, TBC1D16, RAP2C, PDIA6, DEF8, WASL, RPRD2, ZFYVE1, TFCP2L1, AMMECR1L, ADAMTSL3, ITGA2, SYNJ1, MRS2, HELZ, SPTBN2, SH3BGRL2, TPPP3, ATXN7L2, GGA3, TPT1, COLQ, CBX2, CBFA2T3, PHF21A, SLC9A6, TMEM154, PRDM4, ERC2, ZNF488, CD28, ATP2B2, ATXN1L, IFT74, HEPHL1, KIF21A, TMEM255A, EOLA1, CDC42, TBL1XR1, RARB, IDH3A
Column: 13045_2017_445_MOESM11_ESM.xls-Table_S8_71_consensus_targets-Unnamed_1
Caption: prediction-based consensus targets, and 71 consensus target genes were summarized (Fig. 2e, Additional file **11**)  Table S8. Seventy-one consensus target genes were summarized by 4 different target prediction algorithms. (XLS 150 kb)

Genes (369): SETD3, GRAMD2B, NCS1, KBTBD4, DOLPP1, KIF1B, RSBN1, TUBA1A, ACSL1, HTR4, ZBTB10, TMEM121B, ERC2, PID1, WBP11, PGM2L1, HOXA3, RNF31, PISD, PEDS1, SNX16, ATXN2, CSDE1, CRKL, RBM6, MAP2K1, VAMP1, KLC4, CHRNE, KRTAP4-4, GLUD2, FRMPD1, FAM81A, CHEK1, PCDHA12, MINK1, ADAMTS18, YAP1, PPM1A, PCDHA7, BDNF, PCDHA5, FRY, DLL1, FCHSD1, CAMKV, RNF43, SYNJ1, CARD10, OMG, PPP6R3, CDX2, PDCD4, IL1RAPL1, TBP, RNF125, PCDHA1, KCTD8, MIPOL1, BHLHE41, POM121, MACF1, ZYX, ACVR2A, BCL9, SRSF11, KIF16B, OTUD4, KCNQ5, GABBR1, RAF1, EPHA7, SLC12A2, KCNJ2, AP2A1, TBX4, SYNRG, ZNF423, LRIG2, TBPL1, ARFGAP2, SON, PCDHA2, MAMSTR, CHAC1, GRM7, MAP2K4, ZNF362, GHR, SYPL1, VPS9D1, CREBRF, PCDHA8, COPS7A, CSNK1G1, PDPR, TMEM135, CHD9, SOCS6, SIPA1L2, PPM1D, BACE2, CCNYL1, CEP350, STXBP3, ZHX1, RUNX1T1, USP32, LURAP1L, CHORDC1, E2F7, SIAH1, EPB41L4B, PPM1E, ZCCHC2, OTX1, INPP5J, MAP3K4, DCLK1, SLC25A35, NRP2, PCDHA6, GNAI3, PAPPA, MAP3K3, CLASRP, PHF20L1, CCND1, QKI, KRTAP11-1, SYNE1, COL24A1, C12orf76, RASGEF1B, OTUB1, SUCO, CDC37L1, GPN1, EPHA1, RTL3, LTB, YTHDC1, NSG1, VAMP7, MEX3C, C1orf21, ENSA, CCND2, ATP13A3, CCNT2, PSME3, N4BP1, EGLN2, LUZP1, CYP26B1, PDK4, STRADB, BMPR1A, AKAP11, TSC22D2, DIXDC1, WDR47, SOX5, APP, KLHL2, ANKRD13B, RNF138, HMGA2, CASKIN1, CDV3, ARPP21, DRD1, CCNE1, ARHGAP12, ARMCX2, SMURF2, RAB10, RELN, SOWAHC, PPP2R1A, CCNJ, PTHLH, PEX5, UBE2J1, RANBP3, SEMA6A, LRRC55, DYRK1A, GLS2, ZCCHC3, CLOCK, FOSL1, CACUL1, HOXC11, PRDM4, ACTR1A, EZH1, DLL4, AHCYL2, MSH5, ITPR1, ARHGAP20, PCDH9, SPRYD3, FGF2, MOB3B, SPRY4, PI4KB, GSE1, YWHAH, KCNN4, CCDC28A, BAG5, AK4, MOB4, RET, TMEM87A, ABCG4, UBR3, HNRNPA1, GPATCH8, NAA25, USP15, LRP6, SCARF1, ADAMTS5, DHDDS, OCRL, MMD, SLC4A4, GGA3, STXBP1, COPS2, WSB1, PCDHA11, PCDHAC2, HAPSTR1, DYNC1LI2, PCDHA9, MTFR1L, XPO4, CDCA4, SYNDIG1, SNX33, SLC6A4, SCN4B, HIGD1A, SLC24A3, CADM1, PNPLA6, KALRN, ELL2, USP14, MICU1, BACE1, STX1A, BORCS6, PPP3CB, CHPT1, PPFIA3, PPP1R12B, SIDT1, BCL9L, PPP2R5C, LAMC1, BPTF, PELI2, SUPT16H, PCDHA10, TSC22D3, ACOX1, COPS7B, CAPN6, PHIP, CPEB2, CD28, CD164, CDC25A, SEMA6D, AGO4, SYDE1, SGK1, PEDS1-UBE2V1, E2F3, ADRB2, NUAK2, SMYD5, SLC36A1, WNT3A, ETFRF1, ZC3H6, RECK, RBBP6, KLC2, ADGRL2, PDIK1L, GRAMD4, SLC2A3, WWC1, ELMO2, PIAS1, KCTD1, WAPL, CPSF7, LYPLA2, PCDHAC1, ISOC1, PRKAR2A, TCAIM, MOV10, AKIP1, ATG14, C11orf68, PLAG1, TSPYL2, PCDHA3, HAS2, CCN4, CMPK1, NAV1, KIF23, PBX3, ZSWIM3, ARHGDIA, RYBP, TRIM36, CPEB3, SATB2, CAMSAP1, ITGA2, KBTBD2, RUBCNL, BTG2, GRIN1, HOXA10, KANK1, PPP6C, TFAP2D, RETREG2, KPNA4, CACNB1, BMX, PLAGL1, SGCD, WDTC1, ADGRB1, ATP2B2, WWP1, TFAP4, SMAD7, LMAN2L, SMAD3, B4GALT1, HOXD1, EFNB2, BCL2, NFE2L1, GAN, USP2, KCNAB1, RASL12, SPSB4, HIRA, AGO1, TAB3, MAP7, EIF4B, SLC20A2, RAD23B
Column: 13045_2017_445_MOESM11_ESM.xls-Table_S8_71_consensus_targets-Unnamed_2

Genes (1483): ROCK2, GNA12, KIF5C, DYNC1LI2, SWAP70, IPO7, RELN, HSPE1-MOB4, PTPN4, TPD52L3, VEZT, LRRFIP2, RETREG2, PAFAH1B1, IRF2BP1, LMTK1, HMBOX1, EXOC3L2, DAB1, CNOT6L, CALM1, EPC1, RAPGEF1, UBAP1, ZBTB43, SPRY4, WIF1, RIMKLB, TLE4, CASR, PSKH1, CCNQ, RSBN1, C2orf72, PPIP5K2, SYT3, NFATC3, PAX2, BAZ2A, SLC6A11, TBC1D9, ARRDC4, CDCA2, CASK, SESTD1, MINDY2, SGSM2, RTL3, NOL4L, AVL9, RNF111, MKX, CYP26B1, CADM1, NFIC, ROR1, CAPZA2, NPR3, PCDHA4, EDAR, XPR1, EIF5A, ING2, RLIM, GABBR1, MIF4GD, WDFY2, DRP2, GNAI3, ARHGAP5, SLC38A7, SNX13, KCNK10, CD69, SCN2A, RSPO2, KIAA1549, SDHAF4, CAST, RYBP, MED1, NRN1, PNISR, MIGA1, DCP1A, GCC2, HMGA1, CACUL1, CRKL, PRSS12, FKBP1C, MAP7, ARHGAP17, TERT, KHNYN, AGO4, SCOC, SEMA3A, PLPP3, SLITRK1, RAB40A, CYB561, KIF5A, SEC24A, TSC22D3, ARHGAP20, GNA13, PI4K2A, ELL2, OMG, MAPK8, ZBTB37, PHKG2, GMPPB, LIX1L, TOMM20, AGO3, FNDC3B, DLST, TENT2, KANK1, KIF21A, AMMECR1L, PLXNA1, PCDHA11, U2SURP, SLC15A4, GSKIP, LURAP1L, TBP, DENND4A, PIP4K2C, ZCCHC3, ACTR1A, ATXN7L2, RPS6KA6, CNKSR3, SYT4, LIN7A, PPAN-P2RY11, ADGRA2, HSPA4L, SPATC1, MON1B, CSRNP1, PEDS1-UBE2V1, SINHCAF, TSPAN5, RPRD2, SLC4A4, RGPD8, PNRC2, FGF2, ENTREP2, RIMS3, HNRNPA1, LMAN2L, CLUH, NAV1, CDC6, CDK5R1, PRPH2, LRRN3, RASGEF1B, NISCH, DCUN1D4, CCDC88C, NYNRIN, CMC1, DNAJC16, FBXO27, UBE2B, AK4, ADAMTS18, MCF2L, APC, EPB41L1, CAPN6, MMAB, MDN1, ALAD, TAOK1, SLC22A17, PSME3, TRIM45, IDH3A, CCN4, CPD, DOLPP1, UBE2K, GALNT1, TMEM178B, ARMC5, OTOGL, SESN2, FGF7, EPHA7, VWA7, DLL4, ADAMTS5, TCF3, SOCS5, LUZP1, TAF7L, CDK6, UBE2V1, SUSD6, VAMP7, FBXO21, TXNIP, LSM11, CARD10, SYNRG, STOX2, ADNP2, B4GALNT3, ZFHX4, SPTBN2, RORA, STX17, CDK8, YWHAH, BACH2, POP4, TSPAN9, LONRF3, SIRT4, PAPPA2, ZNF423, GIT1, ACVR2A, OTX1, CSF1, ETV3, C11orf68, SERBP1, ARPP19, PCDHAC2, ZYX, DLL1, HPSE2, CLCN5, TPT1, PITPNM3, VEGFA, RAF1, DNAAF9, SIX6, PPM1H, CDK17, ZNF609, FGF9, FAM171A2, POU2F1, IL17RE, KLHL15, MAP3K3, PDHB, MFN2, BOLA3, PIEZO1, MLLT6, OTUD4, IKBKB, SLC24A3, CIDEB, KPNA3, CDC25A, PTGFR, GPR63, PMM1, OIP5, PAPPA, LHFPL4, SMURF1, PWWP2B, LRCH3, NUAK1, ZNRF2, EIF3M, CBX5, TMPPE, DEDD, RAB11FIP1, HECTD1, DZIP1, TACC1, PHF19, GOLGA1, ZNRF3, VTI1B, RBM24, CIAPIN1, CCND2, ELMO2, UNC13A, FHIP2A, SLC25A37, WNK3, CLOCK, CD2AP, DICER1, SYT10, CEP85L, PEDS1, TLK1, NF1, GATAD2A, CDS2, KATNB1, DEPTOR, CNIH3, MSH5, NXPE3, BTG2, NCS1, TMEM170B, CA8, NRBP1, KLHL18, TLL1, AIFM1, SVEP1, FOXK1, HEPHL1, ZC3H6, UBR3, RNF217, STAG1, MOB3B, SH3GL2, STRADB, MAP2K1, PLXNA2, BACE1, POM121C, RGMA, USP14, GTPBP1, SCUBE3, MYLK, ONECUT2, UQCC1, UNG, OCRL, MTMR3, EPB41L4B, PAK5, GPN1, DDX3Y, ESRP1, UNC80, SBNO1, RBM23, RNF183, ARHGAP35, FGFR1, FSD1, IRF2BPL, MT1A, RCOR3, NHLRC2, NCKAP1, SEMA6D, UBQLNL, KLHDC8B, CASKIN1, TRABD2B, BTAF1, GDPD5, RAB10, EXOC5, CHD7, KCNC2, TTC14, PIP4P1, SLC25A22, ZNF654, DHDDS, G2E3, JOSD1, STXBP5, ACVR2B, CPEB2, MKNK1, EIF3A, DCTN5, USP3, ENAH, RUBCNL, POLE4, JPH1, RMND5B, SLC7A1, IL2RB, ATP10B, AREL1, PIAS1, MINK1, RREB1, KLF7, ZBTB10, DNAJC5, PRRC2C, BHLHE41, SLC43A1, CHD9, PLD1, COPS7B, RASEF, ADGRL2, PKDCC, ITPRIPL2, USP31, MRAS, PAFAH1B2, PISD, SPRED1, IGF1R, ENTPD7, PPP2R1B, ARMCX2, YWHAQ, TOGARAM1, SESN1, BCL11B, GSTCD, HCN1, RAB30, PTPRM, AKAP11, SH2D2A, HECTD4, CDC14A, ANKIB1, POLR3F, PDIA6, PPM1E, GLS2, VMA21, CAB39, DCUN1D5, PLEKHA1, KSR1, CREBRF, BCL2L2, CCND3, GPRIN3, ANGEL1, CDC42SE2, RFX3, SLC9A6, FASTK, BRI3BP, MIB1, SMURF2, IGF2R, KPNA5, WDR82, KIAA0513, RAB9B, CXCL10, SOWAHC, PCDHA12, SALL3, SLC23A3, CFAP45, TXLNG, CARM1, GPN2, ZCCHC2, PTHLH, RAB4B, CBX2, CNN1, RANBP3, COL12A1, ADGRL1, ACSBG1, PCDHA10, KDR, MN1, CCNT2, LTB, LIN28A, ELP1, SELENOI, BPIFA1, KRAS, AGO1, MMS19, RSF1, CMPK1, FAM91A1, VAPB, CSMD1, CNIH2, LIN28B, DIAPH2, FKBP1A, FBXO17, ZER1, KMT2A, RPS6KA3, GOLT1B, LARGE2, LURAP1, MED26, RHOBTB2, GLCE, PLXNB1, FMNL3, FSTL1, CDC42EP2, GATA4, PPM1K, TASP1, ABTB2, NFATC2, TMEM255A, PLPP1, TM7SF3, SEMA5B, PURB, NOTCH2, ELOVL6, XPO4, TNIK, SRP72, SIX5, DNAJA2, ZNF831, JARID2, ANXA11, SHROOM4, ATF6, UBE2J1, TMEM38A, DDX19B, SOBP, DLEU7, DSEL, LHPP, FBXO33, SRGAP1, ZC3H12B, PELI2, IPPK, ARMC8, ELMOD1, GPC6, PDCD4, CD180, E2F3, FBXW7, GABPA, VAMP8, AOC1, RNF138, CX3CL1, ISOC1, EMC4, CHEK1, KLC2, ATG9A, ADCY5, PRKG1, PSAT1, BMPR1A, PDZD8, PLEKHH1, DYNLL2, UBR4, RASSF5, DPP8, NAPG, SPRTN, RNF43, DCUN1D1, EVI5, PRDM4, MICOS10, CRK, ACACB, DPY19L4, YTHDC1, MAP1A, KBTBD2, STRN, NUDT5, USP15, ZNF652, TGIF2, RUNX1T1, CHD5, CBFA2T3, ARMC12, PDIK1L, RAB11FIP2, TGFBR3, RGP1, NXPH1, CRIM1, BAG4, SMAD5, PGM2L1, IGF1, ACTR2, NMNAT2, PTCH1, TYRO3, CDC37L1, TADA2B, EYA4, CTNNBIP1, PHIP, XPO7, PDCD1, SNAP25, FGF1, SKOR1, NBR1, RNF152, FASN, PCDH1, WNT3A, RFLNB, FOSL1, RPL14, NLGN1, WIPI2, E2F7, ABI2, MYB, ENTREP3, BCR, FBXL20, CTNNBL1, TET3, PTPRR, ZHX1, FOXO1, BTLA, GRB10, PURA, MTMR4, SYPL1, HTR2A, OXA1L, VAV2, GIGYF1, ATF7IP2, MALSU1, FKBP5, TMC7, LMAN2, RAB37, NFRKB, SENP5, PCDHA1, RUBCN, NLRP1, SNRK, INPP5J, CEP55, CDC23, INSR, CTIF, MT2A, GABRE, NPAS3, PPT2, KCTD1, ITGA10, PCMT1, TAF15, AMER1, IARS1, DCAF7, ARL5B, RECK, TIPIN, KRTAP4-4, NECTIN1, SMAD7, PEX13, CERS1, SIAH1, SYNJ1, VAT1, RABAC1, CCNYL1, ZNF697, KLC1, CCDC85C, PLA2G15, AXIN2, IRS1, TBL1XR1, MT1H, CINP, PRKAB2, SLC2A14, VTI1A, CD164, HMGA2, NUP37, ZNF532, CHP1, SGIP1, HPCAL4, TMEM74B, KPNA4, PPP1R3F, RASSF4, TVP23B, KCNN4, TMEM248, GABARAPL1, WDR47, MBTPS2, CSRNP2, TXNDC17, UBE2QL1, CRAMP1, KIAA1328, EFCAB10, MIDEAS, STXBP3, FOSL2, TEX19, SALL1, TSPYL2, AFF4, PITPNA, ZNF362, CHD2, SPRY3, SSTR3, KCNC4, TP53INP1, PCDHA7, PCDHA9, UBE2Q1, PLSCR4, EIF4E, MGAT4A, JMJD1C, AQP11, KMT2C, ACSL4, MAP2K3, SLC10A7, RORB, UBE2W, CLPB, FGF18, CDV3, EGLN1, BZW1, ZC3H11A, ARHGAP42, ASH1L, SRSF11, CRTC3, CC2D1B, TRAF3, HELZ, USP19, FAT3, SNX1, RUNX1, SKIL, PHF21A, PTPRJ, SUMO3, NAA15, RAB35, GORASP2, PTGR3, SLC35A4, SUCO, AP2B1, A4GNT, GCNT4, ZNF622, NDP, NRP2, AKT3, FNTA, ARHGEF39, EIF4B, CD28, COPS2, TRAK1, PDPR, ATP1B4, KCNK7, OGT, CPEB3, PDK4, MTMR11, TUBA4A, FAM199X, PRELP, ENTPD5, SSR1, MYO5A, FAM133B, AEBP2, SOX5, DLGAP2, B4GALT1, HCFC2, MYLK4, NCBP3, ZBTB33, KLHL26, CRISPLD2, SREK1, SMAD3, PAM, WNT4, SLC2A3, AP2A1, ARIH1, ARFGAP2, AGPAT3, UBE4A, APLN, WWC1, SPTLC1, PPIL4, WDTC1, PTPN3, ASPNAT, SPOCK3, PIK3R1, HOXA3, ESR2, HAPSTR1, YAP1, ZBTB39, LHX4, AVEN, MAPK1IP1L, RBM6, RIC1, RNF125, GALNT13, SMS, EPHA1, ARHGAP26, SCAI, C2orf42, BSDC1, FBXO10, SUPT16H, GADD45G, BDNF, NUFIP2, VPS4A, DYRK1B, CACNA1I, TMEM100, ZBTB34, MEOX2, JADE2, MYBL1, SLC36A1, CACNA1E, GSK3B, LRIG2, PCDHA13, DMTF1, SRSF10, PCM1, SIT1, ZBTB16, WNT7A, COP1, ANKRD40, MACC1, LPP, NHERF2, LIMS1, STXBP1, PCDHA8, CHPT1, ALOX12, TRAM1, RBPJ, ZMAT3, WEE1, MOCS1, PARD6B, PI4K2B, PRKCD, NFS1, SNIP1, CDC25B, PDK3, KPNA1, PDE3B, COBLL1, CAPRIN1, PPFIA3, BTF3, GPR153, PIAS2, CAMSAP1, CYGB, ANKS1A, DNAJB4, PCDH17, WDR37, C15orf61, HMGCR, PABIR2, AMIGO1, CHRM3, LRRC58, MAFK, TNFAIP1, HAS2, LAMC1, SOS2, GRAMD2B, MFRP, CLASP1, TMEM154, LRP1B, SKI, HMGXB4, STARD9, PAX7, TMEM161B, SLC7A2, OS9, PTPRD, AMOTL1, PSMA5, EZH1, MAP3K4, N4BP1, KIF1C, BCL7A, HIGD1A, ARL10, RIC8A, POLR3D, PPP6C, TSC22D2, GJA9, TBX18, FRYL, SETD6, SLC6A4, SCN4B, SEH1L, EEF1AKMT3, GPSM3, SH3BGRL2, KIF23, CFAP73, BFAR, NUCKS1, RBM12, UBN2, PIP4P2, USP42, CNTNAP1, RELT, SUZ12, TEAD1, PAQR3, HSPG2, MOSMO, KCNAB1, NAA25, TNFSF13B, ABL2, FURIN, ATXN7L3, PCDHA3, CUL2, HS3ST3B1, AMOT, STYX, TBC1D20, ADAMTS13, SEL1L3, PHC3, PPM1A, TMEM135, PAK2, FRS2, MBNL2, CHD6, DPH5, CYB5R4, TFAP2D, TENM2, FADS6, TMEM87B, PLXNC1, ELL, PHKA1, HDGF, SIDT2, CCND1, IP6K1, C11orf24, EED, FAM135A, MED20, ATXN1L, GPR174, TFRC, PPFIA2, DYNC1I1, DIXDC1, PPIF, TMED8, BTN1A1, ERC2, KCTD8, PAG1, HIPK3, ALX4, ARL3, PCDHA2, SPRYD3, ABCG4, PRR15L, PCDHAC1, ANO3, TRIP11, SETD1B, SRPRA, ANLN, PDCD11, LIPE, FCHSD2, GHR, NBEAL1, RIPOR2, RPP14, UNC5B, EML6, ITPRIPL1, USP12, LDLRAD4, ARHGAP18, GRIN1, CBX6, CLSPN, AKAP12, PRR11, GALNT7, SCN3A, WBP11, FRY, TSC1, PDAP1, TUBA1A, ADAMTSL3, CHORDC1, RASSF8, NSG1, SFXN2, KATNBL1, LHX1, BICD1, TMEM259, TXN2, WNT10B, ATXN7L3B, SPSB4, MAP3K9, ANKRD34A, NPEPPS, TRIM66, PCGF5, FAF1, ZBTB46, PCSK5, MYADM, PLXNA4, EDNRA, SYNDIG1, FOXP2, PHACTR4, ZSWIM3, ISLR, PIM3, PID1, CHRNE, RETREG3, ZMYM2, TRIM72, PCDHA5, EYA1, SHROOM3, NUP50, SEMA3D, SLC39A9, ATG13, CD163, ARHGDIA, MYO1C, DENND2C, SLC5A3, TRIP10, LAMTOR3, RBMS1, SPEN, SLIT2, ATXN7L1, KATNAL1, ACOX1, HNRNPA2B1, WWP1, TNPO1, NFASC, NUP210, GDI2, EXTL3, LRP6, SGMS2, DYRK2, RGPD6, MAMSTR, SAMD4A, SLC39A10, SLC35G1, UBE4B, GAN, TMEM250, FZD4, CDX2, ROCK1, UBFD1, AP3M1, KCNK15, PRKAR2A, USP44, SLC4A7, ZNF449, RNF24, PHLDA3, GSE1, ZC2HC1A, RICTOR, DCAF8, PPP2R5C, RS1, BCL2, SIPA1L2, ISM2, FAM81A, GRM7, YRDC, KCNJ2, DCAF10, CYB561D1, SORT1, SLITRK6, RFWD3, STK38, PHACTR2, MAP4, RARB, CCDC178, ASB7, NR2C2, NPY4R, DESI1, NCKAP1L, DIAPH1, RET, ZNF436, P2RY2, RRAGA, TMEM87A, GAREM1, SYS1, CDK1, ANKRD13B, PPIG, AMIGO3, ESF1, TRIM29, KIAA0319L, RNF14, TAB3, ARHGAP32, ZFHX3, APP, GLUD1, TLCD2, ADORA2A, SLC12A2, RAB9A, VPS37C, QKI, CDK4, CBX4, GAS2L3, ERG28, UBXN10, PHLPP2, VWC2L, PLAG1, IHH, SNX33, VTA1, EIF2B5, ADRB2, SHOC2, CTDSP2, PCDHA6, FKRP, EFNB2, SGK1, PPP2R1A, ERLIN2, PKIA, CREBL2, PPM1D, NFAM1, FICD, EGLN2, NFE2L1, C1orf21, ARMH3, SYDE1, DCAF5, NEK10, ATP7A, PPP1R11, ATG14, NCOR2, ZBTB20, FZD6, ETV1, C8orf58, CERT1, RAB3D, SLC9A8, FNIP2, MINDY1, TNMD, SRCAP, FANCB, PLEKHA5, TIMELESS, MOB4, PTH, NOS1, FAT4, DACH1, CRACR2B, CHIC1, ZNF629, ATP13A3, M6PR, CALU, EBI3, PBX3, SUSD1, MBD1, DDX54, SMYD5, ABCF1, GNAQ, CNNM2, VAMP1, KCNQ5, PHF20, FHDC1, SYDE2, CCDC6, NRARP, PODXL, BCL9L, ZNF275, DENND6A, LRRK1, SNCG, SPRING1, RAB40AL, CLDN12, CGNL1, COL24A1, RAP2C, BAG5, WAPL, MTFR1L, BORCS6, ARL2, PDCD6IP, CACNB1, XKR4, SLC41A2, COG3, PSMD7, LCOR, SMIM13, PUF60, NDOR1, RGPD4, MNT, UHMK1, BPTF, NEK9, ETNK1, NEBL, AKIRIN1, CLCN4, ABCF3, KLHDC10, TMCC1, FLT3, IL1RAPL1, AHNAK2, PPP6R3, CNKSR2, RAD23B, TNRC6B, AHCYL2, PIM1, RBBP6, HOXA10, FAM110C, PIK3C2A, TBPL1, PI4KB, C1QL3, PNPLA6, SPAG7, LTBP4, CSDE1, PABPC1L, SMPD1, ZNF518B, WNT2B, IPO9, G0S2, PANK1, KMT2D, RNF213, NAPEPLD, PELP1, B3GALT1, UBTD2, AGO2, ATP6V1B2, YOD1, RAPGEF2, ZNF367, RFFL, MAP3K21, NKD1, DRC5, CCDC28A, MAP2K6, LRIG1, HOXC11, SOX6, KCNE4, TRANK1, CYLD, SALL4, TFCP2L1, PLAGL1, RNF144B, UBL3, SNX16, AMMECR1, MMP24, ATXN2, SIK1, EN2, ESRP2, TRMT112, ST8SIA3, CLCN3, MPHOSPH9, PABIR1, USP6NL, ADAP1, MAP3K20, ATP2B2, STRBP, IRAK2, TMEM121B, ZNF704, POU3F2, UCP2, IL10RA, ESRRG, SRPK1, ADAMTS3, IST1, SLC20A2, BEST4, PLCD1, ZHX3, MIPOL1, KIAA0586, ZBTB9, SETD3, MSL1, SCN1A, KIF1B, CBLC, CDCA4, FUBP1, CHAC1, EIF5A2, DHTKD1, CDK12, LITAF, KDSR, MYEF2, SYTL2, YIPF6, PEX5, CTDSPL, MUC2, ZBTB44, TBC1D19, ELK4, EMX1, STK33, SCN8A, A1CF, FYRD1, SPOCD1, BTRC, MYT1L, LATS2, COLGALT2, GPATCH8, ESRRA, NSF, CAMKV, FERMT2, PRPF38A, SOCS6, LMO7, RSPO3, RTN4, SNX11, HOXC8, CCNE1, ITGA2, CACNA2D1, ZDHHC14, PLRG1, RAB11FIP5, TRPM3, CLDN2, PDLIM5, DGCR2, GRAMD2A, KIF3B, ZNF469, PPM1L, USP25, CDC27, ANKRD33B, WASL, STK32A, SEC31B, TTL, LRRC15, THUMPD1, TCAIM, ZKSCAN1, CCNJL, DDX3X
Column: 13045_2017_445_MOESM11_ESM.xls-Table_S8_71_consensus_targets-Unnamed_3

Genes (71): UBR3, RAB10, ARMCX2, RSBN1, EZH1, TBP, PHIP, RECK, PAPPA, HAPSTR1, WAPL, BTG2, RNF138, BAG5, SLC20A2, PNPLA6, MIPOL1, ZCCHC2, GRAMD2B, RBBP6, NAV1, N4BP1, SOCS6, CDC37L1, CCND1, SUPT16H, USP14, DLL1, CHPT1, CPEB2, SNX16, CCNE1, B4GALT1, ARHGDIA, PRDM4, FGF2, RNF43, CRKL, CCNT2, SPSB4, CD164, WNT3A, YAP1, ELL2, GNAI3, PBX3, KIF1B, ACVR2A, SMAD7, CSDE1, TAB3, SPRYD3, STXBP3, COPS7B, PRKAR2A, ELMO2, MAP7, CPEB3, CDC25A, TBPL1, ZHX1, RAD23B, PLAG1, AKAP11, CDCA4, TUBA1A, KBTBD2, SGK1, KIF23, KCNN4, ATP13A3
Column: 13045_2017_445_MOESM11_ESM.xls-Table_S8_71_consensus_targets-Unnamed_4

Paper: PMC5372308
